Paper: PMC12668748
Source: Rummagene, which extracts columns of genes from supplementary tables. Genes are given as human symbols even where the study used another organism, and not in the table's order.

Column: Vetworld-18-3051.nxml-Table_2-Gene_names
Genes (34): ACTG1, APAF1, BIRC6, BRCA2, CAMK2A, CDKN2C, CTNNA1, DMD, EIF5B, ENAH, EP300, GRM1, ITPR1, MRNIP, MRPS2, MRPS23, MRPS9, MTIF2, MYH14, PLCG2, PTPN2, RAD17, RPL13A, RPL27, RPL30, RPSA, SIRT1, SMYD2, STAT1, TP53, TYK2, UBE2V1, WRN, ZFAND4

Column: Vetworld-18-3051.nxml-Table_3-Gene_name
Genes (9): AKT2, CARD10, IRAK1, NAMPT, RAF1, RELB, SMAD7, SMARCC2, SREBF1
